Paper: PMC6976694
Source: Rummagene, which extracts columns of genes from supplementary tables. Genes are given as human symbols even where the study used another organism, and not in the table's order.

Column: 42003_2020_Article_766.nxml--Aminobutyric_acids
Caption: the aminobutyric acids-related genes from PBMs. PBM information was available from 122 out of 13**6**  Expression levels of aminobutyric acid related genesPeripheral blood monocytesOsteoblasts(Median TPM)ENSG00000188641ENSG00000172938ENSG00000100024ENSG00000204681ENSG00000136928ENSG00000128683ENSG00000145888
Genes (6): UPB1, GAD1, GLRA1, MRGPRD, GABBR2, AGXT2

Column: 42003_2020_Article_766.nxml--Gene; 42003_2020_Article_766.nxml--Ensembl_ID
Genes (7): GAD1, GABBR1, GABBR2, MRGPRD, GLRA1, UPB1, DPYD
